Gene lists read by software from the paper's tables and supplementary files (Rummagene). Names were converted to human gene symbols, whatever the organism studied; row order is not kept.

Genes (7): ACOT12, BHMT2, CMYA5, DMGDH, RASGRF2, SSBP2, XRCC4
Column: v1.xml-Table_1-Gene; v1.xml-Table_2-Gene

Paper: PMC3631611
